Paper: PMC4891845
Gene lists read by software from the paper's tables and supplementary files (Rummagene). Names were converted to human gene symbols, whatever the organism studied; row order is not kept.

Column: 12885_2016_2371_MOESM1_ESM.xlsx-Sheet1-Unnamed_1
Genes (15): CLDN11, CMTM3, CRIP1, CXCL14, DTX1, EGFLAM, EHD3, MAP6, MICB, NKX2-3, RBP4, ST8SIA1, TBX1, TRPC4, TSPYL5
